Paper: PMC12575611
Source: Rummagene, which extracts columns of genes from supplementary tables. Genes are given as human symbols even where the study used another organism, and not in the table's order.

Column: 41467_2025_64627_MOESM1_ESM.pdf-13-Fragment; 41467_2025_64627_MOESM1_ESM.pdf-16-F6
Genes (5): ATP5PF F5 F7 F3 F2
